Source: Rummagene, which extracts columns of genes from supplementary tables. Genes are given as human symbols even where the study used another organism, and not in the table's order.

Genes (407): ABCB4, ACER3, ACO1, ADGRE1, ADORA1, ADRA2A, AEBP1, AGAP1, AHNAK, AIF1, AKAP13, AKIP1, AKT1, ALS2, AMIGO2, ANAPC16, ANKRD26, ANKRD9, APOBEC3G, APRT, ARHGEF11, ARHGEF19, ARL5B, ARL6IP5, ARMH3, ARPIN, ASB13, ATF1, ATL3, ATOX1, ATP9A, ATPAF2, BACH1, BAZ2B, BCL2, BEAN1, BRSK1, BTF3L4, C12orf57, C14orf93, C16orf54, C1orf115, C1orf174, C2CD2, C3AR1, C4BPA, C9orf72, CADM1, CADM4, CAMK2G, CAMTA1, CAPN1, CASP3, CASP8, CATSPER1, CATSPERG, CCDC117, CCDC149, CCDC24, CCDC82, CCPG1, CD14, CD163, CD244, CD53, CD86, CDH2, CDKN2B, CEBPZOS, CENPU, CEP15, CEP164, CEP68, CEP83, CHI3L1, CHRNA2, CLEC18C, CLIP3, CLN3, CNEP1R1, COLQ, CORO2A, CRIPT, CTDNEP1, CTSS, CTTN, CUL5, CXCL1, CXCL8, CXXC5, CYBB, CYTH4, DAP, DBNL, DCHS1, DCXR, DDX56, DEGS1, DHX34, DHX58, DISP1, DNAAF11, DOCK1, DPP4, DRAM2, DUSP16, DUSP6, ECPAS, EIF1B, EIF2AK3, EIF6, ELOVL1, EML3, ENGASE, ENOSF1, EPHA4, EPS15L1, ERBB2, ESD, EXOSC1, F5, FAHD1, FAM153A, FAM53C, FBLN5, FBLN7, FBRSL1, FBXL13, FKBP8, FNBP1L, FOSB, FXYD2, FXYD5, GAB3, GCC2, GCH1, GNA15, GNG11, GPR137B, GRAMD1A, GRAP2, GRK3, GRPEL1, GSK3B, GTSF1, H2AC6, H2BC5, HAPSTR1, HDGFL3, HES4, HGS, HPS6, HSPA6, HSPH1, IFI6, IFIT3, IFITM2, IFNGR2, IGF2BP2, IGFBP2, INTS5, IP6K2, IRAK4, IRF7, ISG20, ITGB3, ITPA, ITPR2, JMY, KANK3, KANSL2, KCNQ5, KDSR, KEL, KIAA0319L, KIAA0753, KIF21A, L3HYPDH, LDB1, LINGO4, LPIN1, LPIN2, LPXN, LRRC37A, LRRC37A2, LRRN3, LSM6, LTBR, LYG1, LYSMD1, LZTR1, MACF1, MAFB, MAFF, MAP1LC3A, MAP3K13, MAP3K5, MAP4K5, MB21D2, MBOAT1, MED15, METTL26, METTL4, MFNG, MFSD1, MICA, MICU1, MLKL, MMP11, MRC2, MRE11, MRPL38, MRS2, MSL1, MT2A, MTSS1, MYBPH, MYLK, MYO10, NEB, NENF, NMT1, NOL3, NOP10, NRDC, NSG1, NSUN7, NUTM2B, NUTM2G, OAS2, OAS3, OLFML2B, OPN1SW, OTOF, OXER1, OXTR, PADI2, PAFAH1B3, PANK2, PCCB, PCMT1, PCMTD1, PCNX1, PDCD2, PDE8B, PDS5B, PEX6, PFAS, PFKFB2, PFN2, PGBD1, PGM2, PLA2G4B, PLEK2, PLEKHJ1, PLEKHM1, PODXL, POLG2, POLR2D, POLR2J, PPDPF, PPFIA1, PPP2R2B, PPWD1, PRDX1, PRDX5, PRELID1, PRG4, PRKD3, PRKDC, PRKG1, PRMT3, PRPF19, PRUNE1, PSMD4, PSMG1, PTGDR2, PTPRCAP, RAB32, RABL3, RAMP3, RAPGEF3, RASGRP3, RASGRP4, RBM47, RCAN2, RDH5, RGS6, RHOC, RMC1, RNASE6, RNF10, RPAP3, RPL12, RPL29, RPS12, RPS26, RPUSD4, RRAGD, RSAD2, RTCA, S100A10, S100A11, SAT2, SCAP, SCN4B, SCPEP1, SELENOS, SELENOT, SELL, SERPINB9, SETD4, SFI1, SH3GLB1, SHC1, SIGLEC1, SIRPG, SKAP2, SLA2, SLAIN2, SLC15A4, SLC22A4, SLC25A16, SLC37A3, SLC38A11, SLC39A3, SLC48A1, SLC5A11, SMAP1, SNRPD2, SNTB1, SNX16, SNX25, SPNS2, SPTSSA, ST6GALNAC2, ST6GALNAC6, STIM2, STRN4, SUOX, TBXA2R, TBXAS1, TEFM, THBS3, TMEM39B, TMEM50A, TMEM97, TMEM9B, TMT1B, TNFSF4, TNIP2, TNS1, TNS3, TOM1, TP53INP1, TP53INP2, TPMT, TPO, TPP1, TRAK2, TREX1, TRPV2, TSHZ2, TSKS, TSPAN13, TSPAN18, TTC19, TTC39B, TTLL4, TUBB2A, UBAC2, UBALD2, UGCG, UNC45A, UQCC1, USP40, USP42, UTRN, VAT1, VAV3, VPS53, VPS8, VSIG8, WARS1, WDR11, WDR25, WDR91, XAF1, XPO5, YEATS2, YIF1B, YME1L1, YWHAG, ZCCHC14, ZCCHC17, ZCCHC2, ZKSCAN7, ZNF25, ZNF470, ZNF587B, ZNF607, ZNF667, ZNF672, ZNF675, ZNF79, ZNF839, ZNG1A
Column: DataSheet1.pdf-0-Symbol

Paper: PMC12597094
